Paper: PMC3406974
Gene lists read by software from the paper's tables and supplementary files (Rummagene). Names were converted to human gene symbols, whatever the organism studied; row order is not kept.

Column: 1471-2229-12-100-S4.xlsx-Hoja1-GDCH
Caption: relative transcript abundance and values for normalized relative abundance are provided in Additional file **4**  Additional file 4Relative transcript abundance of genes involved in S-adenosylmethionine metabolism in Cx and Ox. Values for normalized relative abundance ± SE used to construct Figure 6  Click here for file
Genes (7): PSAT1 COMT SHMT2 AHCY MTR PHGDH MTHFR
